Paper: PMC4022727
Gene lists read by software from the paper's tables and supplementary files (Rummagene). Names were converted to human gene symbols, whatever the organism studied; row order is not kept.

Column: pone.0097808.s003.xlsx-HD69_HD70-Unnamed_1
Caption: **Table S3**  All variants in USH causative genes identified in the three families investigated. (XLSX)  Click here for additional data file
Genes (8): USH1C WHRN CDH23 USH2A MYO7A PCDH15 PDZD7 ADGRV1
